Paper: PMC8847382
Source: Rummagene, which extracts columns of genes from supplementary tables. Genes are given as human symbols even where the study used another organism, and not in the table's order.

Column: Table4.DOCX-0-F
Caption: Click here for additional data file
Genes (7): ATP5PF, F2, F3, F5, F7, F8, F9

Column: Table3.DOCX-0-F
Caption: Click here for additional data file
Genes (6): F2, F3, F5, F7, F8, F9
